Paper: PMC7198530
Source: Rummagene, which extracts columns of genes from supplementary tables. Genes are given as human symbols even where the study used another organism, and not in the table's order.

Column: 41408_2020_318_MOESM1_ESM.docx-0-Gene_Mutations
Caption: TKI. Baseline characteristics of patients in each group are summarized in Table 1 and **S1**  Supplementary material
Genes (9): TP53 EZH2 CEBPA ASXL1 GATA2 PTPN11 RUNX1 DNMT3A KIT
